Paper: PMC7553846
Gene lists read by software from the paper's tables and supplementary files (Rummagene). Names were converted to human gene symbols, whatever the organism studied; row order is not kept.

Column: jast-62-5-595.nxml--Gene_symbol
Caption: for Biotechnology Information website. 18S, GAPDH, and RPLP0 were used as housekeeping genes [3,14] (**Table 2**)  Primer sequences used in quantitative reverse transcription-PCR assaysC/EBPαFABP4PPARγLPLMYODMYF6MyoGSCD18SGAPDHRPLP0
Genes (7): FABP4, GAPDH, LPL, MYF6, MYOD1, RPLP0, SCD
